Paper: PMC4284789
Source: Rummagene, which extracts columns of genes from supplementary tables. Genes are given as human symbols even where the study used another organism, and not in the table's order.

Column: ijms-15-23725.pdf-0-ARS_or; ijms-15-23725.nxml--ARS_or_Associated_Factor
Caption: closely associated protein, aminoacyl-tRNA synthetase interacting multifunctional protein 1 (AIMP1, also known as p43) (**Table 1**)  Angiogenesis-associated activities of aminoacyl-tRNA synthetases. Aminoacyl-tRNA synthetases (ARSs) are subdivided based on whether they elicit angiogenesis-based responses outside the cell, inside the cell, or are ARS-associated proteins. Effects on angiogenesis are reported as “Pro” for pro-angiogenic responses (i.e., stimulate new blood vessel growth), “static” for angiostatic responses (i.e., inhibit new blood vessel growth), and “Anti” for anti-angiogenic responses (i.e., reduce current number of vessels)Externally Acting ARSYARSWARSTARSInternally Acting ARSSARSEPRSARS Associated FactorsAIMP1
Genes (5): AIMP1, EPRS1, TARS1, WARS1, YARS1
